Paper: PMC7262760
Gene lists read by software from the paper's tables and supplementary files (Rummagene). Names were converted to human gene symbols, whatever the organism studied; row order is not kept.

Column: 40104_2020_Article_460.nxml--Name
Caption: (Applied Biosystems, Life Technologies, CA, USA) using the ChamQTM SYBR® qPCR Master Mix Kit (#Q311–0**2**)  Primer sequences used for real-time PCR assayNQO1HO1SOD1SOD2GPX1GPX2GPX3GPX4GSTA1GAPDHACTB
Genes (10): GAPDH, GPX4, GSTA1, ACTB, NQO1, SOD2, SOD1, GPX2, GPX1, GPX3
